Paper: PMC4219743 (part 3 of 3)
Source: Rummagene, which extracts columns of genes from supplementary tables. Genes are given as human symbols even where the study used another organism, and not in the table's order.

Column: pone.0111637.s001.xlsx-D_DiffQ0_05common-Common_elements_in_miR-27_down_and_let-7_down
Genes (383): A2ML1, A4GALT, ABCB7, ABCG1, ABHD12B, ACHE, ACO2, ACTN3, ADAM19, AGTRAP, AKAP9, AKIRIN1, AMD1, ANAPC11, AP1B1, AP5M1, APTX, ARF3, ARHGAP19, ARHGEF16, ARHGEF35, ARRB1, ASIC2, ASIC4, ASMTL, ATP5MC1, ATP5MG, ATP6V1H, B4GALT3, BCAS4, BCL7B, BEND3, BNIP3, BPIFB2, BRD9, BUB3, C1orf115, C3orf52, CAMKK2, CAPN5, CASS4, CAV3, CCDC134, CCDC28B, CDC25A, CDC42, CDCA3, CDCP1, CDS1, CHST13, CHST8, CIAO1, CIRSR, CKLF, CKMT1A, CLCNKA, CLDN6, CLPP, CNN2, COA7, COG2, COMMD5, COMMD7, COX14, CPM, CRCP, CTCFL, CTDP1, CYB5R1, CYP26A1, DAPP1, DBNDD1, DCLK1, DCTD, DECR1, DEF8, DENND1A, DERL2, DHX34, DIDO1, DMKN, DNAI2, DNAJB12, DNAJB6, DNM2, DNMT3B, DPPA3, DPPA4, DSCAM, DTNA, DTX2, DUSP5, EDNRB, ELOA, ELP5, EMC6, ENTREP3, EPHA1, ERBB2, EXOSC3, EXT2, EYA3, EZR, F11R, FA2H, FADD, FAM124A, FAM217B, FBXW5, FCGBP, FGF19, FLAD1, FLVCR1, FOS, FOXB2, FOXN3, FUCA1, FUT4, GABBR1, GAL, GCA, GCAT, GCHFR, GCNT2, GFUS, GLIPR1L1, GNG4, GPNMB, GRAMD1A, GRIN1, GRPEL1, GUCY2C, HAS3, HEBP2, HELLS, HESX1, HEXD, HHLA1, HIF3A, HIVEP2, HLA-DMB, HMGN2, HMGN4, HSPE1, ICA1, IFI30, IGDCC3, IKZF2, IL17RE, IMP3, ITGA3, ITGB1, ITPA, JPT1, KCNN2, KDM2B, KLHDC3, KPNA3, KRT16, L1TD1, LBH, LDLR, LGR6, LILRA4, LPCAT3, LRFN5, LRP8, LRRC41, LRRC8A, LRSAM1, LTK, LUC7L, LYAR, MAD2L1BP, MAL2, MB21D2, MBD2, MCL1, MED22, MFAP3L, MLLT10, MMP9, MPP2, MRM2, MRPL11, MRPL18, MRPL32, MRPL33, MRPS28, MRPS7, MRS2, MSH5, MSMO1, MT1H, MTARC1, MTFP1, MTMR14, MYLIP, MYO1E, NEK3, NELL2, NKX2-8, NLN, NLRP2, NLRP7, NME1, NMRK2, NOL4L, NOP2, NOP58, NR3C1, NR5A2, NSUN6, NUDT9, OAS1, OBI1, OC90, OR2L3, OTUD5, OVCA2, P4HA1, PCNX2, PDE4B, PDE6D, PDE8A, PDXP, PDZD4, PER2, PFKFB3, PFKFB4, PFKP, PGAP6, PGK1, PHACTR1, PHB1, PHC1, PHPT1, PIGA, PIGF, PKIG, PLCD1, PLEKHG3, PLEKHJ1, PLK3, PMEPA1, PNO1, POC1B, POLG2, POLR1G, POLR3G, PRAMEF4, PRICKLE4, PRKAR1B, PROK2, PRPF38A, PRRG2, PSME3, PSMF1, PTBP2, PTPRF, QSOX1, RAB25, RAB35, RALB, RANBP1, RAP1GAP2, RASL11B, RBM14, RBPMS2, RCSD1, RESF1, REV1, REXO4, RHEB, RHOC, RIMKLA, RNPS1, RPIA, RPL13, RPL23, RPL23A, RPL32, RPL36, RPL36AL, RPL8, RPL9, RPLP1, RPN2, RPS24, RTN2, S100A5, SAMHD1, SCAP, SCGB3A2, SDF2L1, SETD3, SFRP2, SHC3, SHMT1, SHPK, SIGIRR, SLC16A3, SLC1A2, SLC25A19, SLC27A3, SLC30A7, SLC35D2, SLC35F5, SLC6A13, SLC6A6, SLC8A2, SLTM, SMARCA4, SMG5, SMPDL3B, SNCB, SNRPD1, SORBS2, SPRY1, SPRY2, STMN2, STX3, SURF6, SV2A, SYMPK, TCL1B, TEAD3, TEAD4, TEF, TERF1, TFPI, TGIF2, THBS2, THY1, TIMCC, TLCD3A, TLE6, TM4SF18, TMED1, TMEM117, TMEM120A, TMEM266, TMEM44, TMUB1, TOMM40L, TRAPPC10, TRIML2, TRIR, TRPV1, TUBA3E, TUBB2A, TXNL1, UBL5, UHRF2, UPP1, URB2, USP44, UTF1, VAMP3, VAMP8, VASP, VENTX, WDCP, WDR55, WIF1, WSB1, WSB2, XKR6, XRCC5, YBEY, YBX1, ZBP1, ZBTB45, ZDHHC9, ZER1, ZHX3, ZNF222, ZNF296, ZNF652, ZNF682, ZNF768, ZSCAN10, ZSCAN2

Column: pone.0111637.s001.xlsx-D_DiffQ0_05common-Elements_only_in_miR-27_down
Genes (306): ABCA7, ABHD5, ABITRAM, ACAA2, ACAD8, ADORA2B, ADPRS, AFF4, AKAP17A, AKAP7, AKR1D1, AKR7A2, AKR7A3, ALDH3A2, AMMECR1, ANKRD33, AP1S2, APOL2, AQP11, ARAF, ARFGAP2, ARHGDIB, ASCC2, ASL, ATP5MC3, ATP6V1A, AURKAIP1, BAIAP2L1, BCL11B, BEX3, C11orf68, C1orf52, C2CD2, CALM3, CANX, CAPN1, CARD10, CARMIL1, CATIP, CBX1, CCDC167, CCDC24, CCNG1, CCT7, CD151, CD63, CD83, CDAN1, CDH1, CFAP95, CHCHD7, CHMP2B, CIB2, CIPC, CLIC2, CNIH4, CORO1B, COX16, CRMP1, CSNK1D, CSRNP1, CSRP2, CSTF3, CTNNBIP1, CTSK, DCAKD, DDT, DDX17, DEDD2, DHRS7, DNAJC12, EDA, EDEM2, EDRF1, EEF1A2, EEIG1, EHD1, EID2B, ELF1, EMC8, ENOSF1, ENTPD7, EOLA2, EPS8L1, ERLIN1, FAM174B, FASTKD5, FBXO9, FGF13, G3BP2, G6PC3, GCGR, GDF3, GEMIN4, GGT7, GLRX5, GLTP, GMDS, GNS, GOLM1, GPAM, GTF2H5, HCST, HDAC11, HEY2, HHIPL2, HLA-DRA, HMOX2, HSDL1, HSPA1B, HSPA8, HSPD1, ICOSLG, IFITM1, IFITM2, IFITM3, IL15RA, INIP, INSR, IP6K1, KCTD10, KCTD2, KIAA0319L, KMT5B, KPNB1, LDLRAP1, LILRB1, LIME1, LIPT1, LPCAT1, LRFN3, MAD2L2, MAN1C1, MAP2K4, MAP6D1, MAPKAPK3, MARCKS, MDN1, MEPCE, METRNL, MIDN, MKNK2, MRAP2, MRPS33, MT1A, MT1E, MT1F, MT1X, MYDGF, N4BP1, NAP1L3, NCBP3, NCDN, NECAB1, NECAP1, NECTIN2, NEK6, NLGN4X, NMB, NPEPPS, NPR1, NPY, NSG1, NUMBL, OLFML3, OLIG3, ORAI1, OSBPL7, OSTM1, PAPSS2, PATJ, PBX1, PDE5A, PDHX, PDIA4, PDPN, PEA15, PEBP1, PELO, PHF11, PHLDA2, PICK1, PIM2, PINK1, PISD, PLAAT3, PLAAT4, PLCL1, PLD3, PLIN3, POLR1F, PPHLN1, PPIC, PPM1F, PPP1R21, PRCC, PREP, PRKX, PRPH, PSAP, PSRC1, RAB11FIP3, RAB24, RAB5IF, RAPGEF1, RASSF7, RBM33, RBPJ, REEP6, RET, RHBDF1, RINT1, RIPOR2, RITA1, RLF, RNASET2, RND3, RPA3, RPL7A, RSRP1, RTL8C, SAP30L, SAT1, SCG3, SCNN1A, SDR39U1, SEC61A1, SEMA3B, SETMAR, SFXN2, SLC16A10, SLC22A23, SLC23A1, SLC25A29, SLC25A44, SLC26A11, SLC2A1, SLC35A3, SLC35A5, SLC39A11, SLC66A3, SLX4, SMPD1, SNN, SNRNP27, SNX11, SNX14, SOD1, SOX8, SPAG1, SPINT2, SPR, SPTY2D1, STARD7, SUSD1, SZRD1, TBC1D16, TBC1D7, TBL1X, TCEANC2, TENT5B, TENT5C, TEX14, TFE3, TFIP11, TICRR, TJP3, TMBIM6, TMEM175, TMEM254, TMEM9B, TMSB10, TNIP1, TOR3A, TRIM37, TRIM5, TRMT5, TRO, TSEN34, TSLIG3A, TSPAN6, TSPYL1, TUBB4B, UBE2N, UBOX5, UGP2, URGCP, USP46, VEGFB, VPS35, WDFY1, WDR1, WFS1, WHAMM, WWP2, ZFAND2B, ZIK1, ZNF106, ZNF317, ZNF426, ZNF45, ZNF559, ZNF585A, ZNF614, ZNF672, ZUP1

Column: pone.0111637.s001.xlsx-D_DiffQ0_05common-Elements_only_in_let-7_down
Genes (1286): AAAS, AAMDC, AARS2, AARSD1, AASS, ABCB9, ABCE1, ABHD11, ABHD2, ABT1, ACACA, ACAD9, ACBD7, ACOT8, ACP1, ACP6, ACSL4, ACTR1B, ACTR3, ACVR1B, ADCK1, ADCY3, ADGRL1, ADIPOR1, ADISSP, ADNP2, ADORA3, ADRA2B, ADSL, ADSS2, AEN, AFP, AGK, AGMAT, AGO3, AHCTF1, AHSG, AIF1L, AJAP1, AKAP12, AKNA, AKR1A1, ALAD, ALDH1L2, ALG3, ALKBH1, ALKBH2, AMPD2, AMT, ANAPC13, ANAPC15, ANKLE1, ANKRD10, ANKRD46, AP1M1, AP1S1, AP2B1, APEH, APEX2, APH1A, APOC1, APRT, ARAP3, ARF1, ARG2, ARHGAP33, ARHGAP8, ARHGEF10, ARHGEF2, ARIH2, ARL5A, ARL6IP4, ARMC6, ARMC8, ARMCX6, ARV1, ASAP1, ASAP3, ASF1B, ASGR1, ASNS, ASTE1, ATAT1, ATP5IF1, ATP5MJ, ATP5PB, ATP6V1B2, ATP6V1F, ATP6V1G1, ATP8B2, ATPAF1, ATRIP, ATXN3, AUNIP, AUP1, AURKA, AURKB, B3GAT3, B4GALT2, BAD, BAK1, BAP1, BATF3, BBLN, BCAT2, BCCIP, BCKDK, BCL2L12, BCOR, BDKRB2, BDNF, BEX1, BEX2, BIRC5, BLM, BLMH, BLOC1S1, BLOC1S4, BLOC1S5, BMERB1, BNIP5, BOLA2, BOLA3, BOP1, BRIX1, BRMS1, BSCL2, BST2, BTF3L4, BTN2A1, BUB1B, BUD23, C12orf43, C18orf21, C6orf136, CA12, CA14, CA4, CACHD1, CALML4, CAMKV, CAPZB, CBARP, CBL, CCDC136, CCDC172, CCDC25, CCDC34, CCDC51, CCDC71, CCKBR, CCL26, CCNA1, CCNA2, CCNB1, CCNF, CCT5, CD19, CD1E, CD24, CD74, CD9, CDC20, CDC34, CDC45, CDC6, CDC7, CDCA4, CDCA7, CDCA8, CDH20, CDK18, CDK9, CDKAL1, CDT1, CDV3, CELA2B, CEND1, CENPK, CENPM, CENPN, CENPU, CEP135, CEP85, CERS2, CES3, CFL1, CHAT, CHCHD1, CHCHD10, CHCHD4, CHCHD6, CHD7, CHEK1, CHEK2, CHFR, CHMP6, CHRAC1, CHSY1, CHTF8, CIAO2A, CIAPIN1, CKS1B, CKS2, CLDN14, CLMP, CLN6, CLP1, CLTA, CMAS, CMSS1, CMTM4, CMTM7, CNBP, CNIH1, CNOT11, CNPY2, CNTRL, COA1, COA3, COA4, COLEC11, COMMD6, COMTD1, COPS7B, COQ10B, COQ3, CORO2A, COX10, COX17, COX8A, CPEB1, CPSF1, CPSF4, CPT2, CRYBA4, CRYBB2, CSF2RA, CSTB, CTAG2, CTPS1, CTPS2, CTSL, CTU2, CUL1, CWC27, CYB5A, CYB5R3, CYCS, CYP2S1, CYREN, CYSTM1, DAZAP1, DCAF11, DCPS, DCTPP1, DCUN1D5, DDA1, DDX19A, DDX19B, DDX28, DDX50, DDX53, DDX54, DEDD, DEFB119, DEPDC1B, DERPC, DET1, DFFA, DGLUCY, DGUOK, DHCR24, DHTKD1, DHX30, DHX37, DIMT1, DIPK1B, DKC1, DLEC1, DNAH5, DNAI4, DNALI1, DNMT3A, DNPH1, DNTTIP1, DPAGT1, DPCD, DPF1, DPH3, DPH5, DPM2, DPP3, DPP9, DSCC1, DSG2, DSN1, DTD1, DUS2, DUSP6, DUT, DYRK4, E2F4, E2F5, E2F6, EBAG9, ECE2, ECI2, ECPAS, EDC3, EDF1, EEF2K, EEF2KMT, EEIG2, EFNB1, EHMT2, EIF1AX, EIF1B, EIF2S2, EIF3A, EIF3K, EIF3M, EIF4E2, EIF4G2, EIF5A, ELAVL1, ELOB, ELOF1, ELOVL4, EMC9, EMG1, ENAH, ENC1, ENSA, ENTHD1, EPHX3, ERCC6L, ERG28, ERN1, ERRFI1, ESPL1, ESRRA, ETFB, ETNK2, ETV2, ETV4, ETV5, EXO1, EXOSC4, EXOSC9, FABP7, FAF1, FAH, FAHD1, FAIM, FAM110D, FAM133B, FAM216A, FAM222B, FAM241B, FAM50B, FANCB, FANCD2, FANCG, FANCI, FANCM, FARP1, FARSA, FASTK, FASTKD3, FASTKD4, FBL, FBXL6, FBXO22, FBXO42, FGF12, FGFR3, FGFRL1, FH, FIBP, FIRRM, FIS1, FJX1, FKBP2, FKBP4, FKBP5, FKBPL, FLNB, FOXA2, FOXA3, FOXK2, FOXM1, FOXO4, FOXRED1, FRAT2, FTSJ1, FUNDC1, FXN, FXYD5, FZD2, GABRR1, GALE, GALK1, GALNT16, GALR2, GAPDH, GBGT1, GBX2, GCDH, GCN1, GDI2, GEMIN6, GFOD1, GFRA1, GGA3, GINS2, GINS3, GLB1, GLDC, GLI1, GLI2, GLMN, GLOD4, GLS, GLS2, GLT1D1, GMNN, GMPPB, GMPR2, GNG3, GNG5, GNL2, GNL3, GNPNAT1, GOLT1A, GON4L, GOPC, GPATCH3, GPATCH4, GPC2, GPR26, GPR27, GPR3, GPS2, GRIK4, GSN, GSTCD, GSTO1, GSTO2, GSTZ1, GTPBP3, GTPBP4, H1-0, H1-2, H1-4, H2AC18, H2AC20, H2AC6, H2AJ, H2BC11, H2BC12, H2BC17, H2BC5, H3C14, H3C3, H3C4, H3C7, H4C14, H4C3, H4C5, HACD2, HAUS4, HAUS7, HAUS8, HCAR3, HDAC2, HDDC3, HDHD5, HEYL, HIC2, HIGD2A, HILPDA, HIP1, HMGA1, HMGA2, HMMR, HNRNPA1, HNRNPAB, HNRNPC, HOXA6, HOXD12, HPRT1, HROB, HSCB, HSD17B8, HSPA5, HTRA2, IBSP, IER3, IFT27, IGF2BP1, IGFBP2, IGFLR1, IGHMBP2, IGSF5, IGSF9, IKBKG, IL10, IMP4, IMPDH1, IMPDH2, IP6K3, IPO4, IRAK2, IRX1, ISCA2, ISLR2, ITLN2, ITPR3, JADE1, JARID2, KAT5, KATNB1, KCNA7, KCNH2, KCNJ5, KCNK5, KCNQ1, KCTD17, KDF1, KHDC1, KIAA0586, KIF11, KIF18A, KIF1C, KIF23, KIF2C, KIF3C, KIFC1, KLC1, KLHDC8A, KLHL20, KLHL3, KNSTRN, KPNA2, KRI1, KRT10, KRT18, KRTCAP2, KRTDAP, KXD1, KY, KYAT1, LAMA1, LAMTOR2, LARS2, LBP, LCK, LCMT1, LDHA, LDHB, LEPROTL1, LHX6, LIAS, LIN28A, LIN28B, LIPG, LMAN2, LMBR1L, LMNB1, LOXHD1, LOXL3, LPCAT4, LRCH4, LRIG1, LRR1, LRRC14, LRRC20, LRRC47, LRRC61, LRRCC1, LSM10, LTAP1, LY6G6C, LYPLA2, LYSMD1, MACROH2A1, MACROH2A2, MAF1, MAGOH, MAK16, MALSU1, MAP2K3, MAPK6, MAPKAP1, MAPRE1, MAST4, MATK, MATR3, MAZ, MCEE, MCM10, MCM3, MCM4, MCM5, MCM7, MCM8, MCOLN2, MCRIP2, MDC1, MDFI, MDP1, MEA1, MED16, MED19, MED28, MED30, MED6, MED8, MEF2D, MEIS2, MEST, METAP1D, METTL1, METTL17, METTL21A, METTL23, METTL26, MFAP2, MGAM, MGME1, MICB, MID1IP1, MIER2, MIF4GD, MIS18A, MIS18BP1, MLEC, MLH1, MLN, MMACHC, MOB4, MON1B, MPI, MPST, MRM3, MRPL10, MRPL12, MRPL15, MRPL16, MRPL17, MRPL20, MRPL21, MRPL22, MRPL24, MRPL30, MRPL34, MRPL36, MRPL38, MRPL4, MRPL47, MRPL52, MRPL53, MRPL58, MRPS16, MRPS17, MRPS18A, MRPS2, MRPS21, MRPS26, MRPS35, MRRF, MSANTD4, MSC, MTF2, MTG1, MTHFD1, MTHFD1L, MTHFD2, MTREX, MTX2, MUTYH, MVK, MYC, MYCBP, MYCL, MYCN, MYH6, MYO19, MYOZ3, N4BP3, NAA10, NAA60, NAE1, NAP1L1, NASP, NAT14, NAT9, NAV1, NCAPD3, NCAPH2, NCEH1, NDOR1, NDUFA9, NDUFAF3, NDUFAF5, NDUFB10, NDUFB11, NDUFB7, NDUFC2, NDUFS3, NDUFS5, NEK10, NEK2, NELFE, NFE2L3, NFKBIB, NHLRC3, NIFK, NIP7, NIPA2, NIPSNAP1, NLRP12, NME1-NME2, NME2, NME4, NME6, NMRAL1, NMU, NOB1, NOC4L, NOCT, NOL11, NOL6, NOP16, NOP56, NOVA1, NPAP1, NPM3, NR2C2AP, NRM, NSF, NSFL1C, NSMCE2, NSMCE4A, NSUN5, NT5C3B, NT5DC2, NTHL1, NUCKS1, NUFIP1, NUP205, NUP54, NUP88, OARD1, OFD1, OGG1, OLFM1, OR13A1, OR2T1, OR52A5, ORC1, OSTC, OTUD6B, OXA1L, OXLD1, P2RX4, P4HTM, PABPC1, PABPC4, PAGR1, PAICS, PAK1, PARL, PARP8, PARPBP, PBX2, PCBP4, PCED1B, PCGF2, PCID2, PCNA, PCP4, PCSK9, PCYT2, PDCD5, PDLIM1, PDLIM7, PDPR, PDSS1, PDSS2, PDZD2, PELI1, PELP1, PES1, PEX11A, PF4V1, PGAP3, PGBD5, PGRMC1, PHACTR4, PHF19, PHF5A, PHKA1, PIAS1, PIGC, PIGM, PIGS, PIGU, PIH1D1, PIP4K2C, PKMYT1, PLA2G3, PLAAT1, PLAGL2, PLCXD1, PLEKHA5, PLEKHG4, PLK1, PLLP, PLN, PLP1, PLPP5, PLSCR1, PMEL, PMPCA, PNKD, PNMA2, PNPLA5, PNPO, POC1A, PODXL2, POLA1, POLD1, POLE2, POLR1D, POLR1H, POLR2F, POLR2J3, POLR2L, POLR3F, POLR3H, POLR3K, POP5, POU2F1, PPAT, PPFIA1, PPIA, PPOX, PPP1R35, PPP2R2B, PPRC1, PQBP1, PRADC1, PRDM14, PRELID1, PRIM1, PRKAA1, PRKAR2A, PRKCB, PRKCQ, PRMT1, PRMT2IP, PROSER1, PRPF19, PRPS1, PRR11, PRR14, PRRT2, PRRT3, PRUNE2, PSENEN, PSMA3, PSMC3, PSMC4, PSMC5, PSME2, PTGES2, PTGES3, PTPN2, PTPRZ1, PTTG2, PUDP, PUS1, PXDN, PXMP4, QDPR, QTRT2, R3HDM1, RAB21, RAB38, RAB5C, RABEPK, RABGGTB, RAD54L, RAP2C, RBBP7, RBFOX2, RBM45, RBP1, RBPMS, RBX1, RCC1, RCOR2, REPIN1, REXO1, RFC1, RFC2, RFC3, RFC4, RFT1, RFWD3, RGS19, RHOG, RHOT1, RIPK3, RMI2, RMND5B, RNASEH1, RNASEH2A, RNF126, RNF170, RNF220, RNF26, RNF44, RNF5, RNF8, RNH1, RP9, RPAP1, RPF1, RPL13A, RPL14, RPL21, RPL28, RPL31, RPL34, RPL35, RPL36A, RPL37A, RPL39L, RPL6, RPP25, RPP25L, RPRM, RPS15A, RPS19, RPS27, RPS28, RPS29, RPS6KB2, RPS7, RPUSD2, RPUSD3, RRM2, RRP12, RRP15, RRP1B, RRP8, RRP9, RTKN, RTN4IP1, RTP1, RUVBL1, SAAL1, SALL2, SALL4, SAP30BP, SARS2, SAXO6, SCAMP3, SCAMP5, SCMH1, SCYL1, SDHAF1, SDHAF3, SDHC, SEC11C, SEC24C, SELENOK, SEMA4A, SEPHS1, SEPTIN4, SERPINH1, SF3A3, SF3B6, SFPQ, SFRP1, SFSWAP, SH3BGRL2, SH3BP1, SH3GL1, SH3GL3, SH3RF2, SHKBP1, SHROOM3, SIGMAR1, SIK3, SKP2, SLC12A9, SLC16A9, SLC19A1, SLC1A5, SLC25A10, SLC25A11, SLC25A13, SLC25A51, SLC29A1, SLC29A2, SLC2A3, SLC35F3, SLC35H1, SLC37A1, SLC37A3, SLC37A4, SLC38A9, SLC39A7, SLC45A1, SLC4A11, SLC4A1AP, SLC4A5, SLC5A6, SLC61A1, SLC7A4, SLIRP, SLX1A, SMAGP, SMAP2, SMARCAD1, SMARCC1, SMARCD1, SMC4, SMCO4, SMIM11, SMIM19, SMOX, SMUG1, SNF8, SNRNP200, SNRPD3, SNRPF, SNU13, SNX5, SOX2, SP1, SPAG5, SPATA9, SPATC1L, SPC24, SPEF1, SPINK1, SPINK2, SPINT1, SPNS1, SPRED2, SPRING1, SPRY4, SPRYD3, SPRYD4, SPRYD7, SRA1, SRD5A1, SRF, SRM, SRRD, SSNA1, ST6GALNAC4, ST7, STAMBPL1, STAP2, STARD3NL, STIMATE, STK33, STK38L, STK40, STRA6, STS, SUGP1, SUMO2, SUPT4H1, SUV39H1, SYNCRIP, SYNGR3, SYT13, SYT6, SYT7, TACC2, TACC3, TAF10, TARBP2, TASP1, TBCE, TBPL1, TBX21, TCEAL2, TCEAL5, TCERG1, TCF7L1, TCF7L2, TCP1, TEDC1, TEDC2, TENT4A, TES, TESMIN, TEX10, TFPT, TGFBI, THEM4, THOC2, THYN1, TIMM17B, TIMM22, TIMM23, TIMM8A, TIMM9, TIMP4, TIPIN, TJAP1, TLCD1, TLX3, TMA7, TMEFF2, TMEM108, TMEM11, TMEM138, TMEM143, TMEM147, TMEM14B, TMEM150A, TMEM161A, TMEM167A, TMEM177, TMEM267, TMEM41A, TMEM59L, TMEM69, TMEM8B, TMT1A, TMTC4, TNFAIP1, TNFRSF10C, TNFRSF10D, TNFRSF8, TOE1, TOMM40, TOP3A, TPD52L1, TPP2, TRAF5, TRAP1, TRAPPC1, TRERF1, TRIB3, TRIM27, TRIM6, TRIM71, TRIP13, TRIT1, TRMT1, TSEN15, TSEN2, TSFM, TSLIG2, TTC9C, TTI1, TTLL12, TTLL13, TTLL4, TUBB, TUBD1, TUFM, TUSC2, TXLNA, TXNIP, U2AF1, UBA52, UBALD2, UBE2C, UBE2D2, UBE2D3, UBE2J2, UBE2L3, UBE2L6, UBE2M, UBE2T, UBE4B, UBIAD1, UBXN1, UCHL3, UCK2, UCP2, UFSP2, UGCG, UNC119, UNG, UPK1A, UQCC1, UQCR10, UQCR11, UQCRC1, URM1, USF1, USP10, UTP15, UTP4, UTP6, UXS1, VAC14, VASH2, VCF2, VKORC1, VMA12, VOPP1, VPS25, VPS33A, WBP1, WDPCP, WDR20, WDR24, WDR45, WDR46, WDR74, WNT3A, XKR8, XPO4, XPO5, XPR1, XRCC3, XYLT2, YAE1, YAF2, YARS2, YDJC, YEATS4, YIF1A, YIPF1, ZBED5, ZBTB39, ZBTB40, ZC3H10, ZC3H3, ZC3HAV1, ZCCHC12, ZCCHC3, ZCCHC9, ZDHHC16, ZDHHC19, ZDHHC3, ZFP36L1, ZFP42, ZFP69B, ZFYVE26, ZKSCAN4, ZNF16, ZNF202, ZNF22, ZNF256, ZNF263, ZNF280B, ZNF311, ZNF483, ZNF511, ZNF512, ZNF512B, ZNF513, ZNF581, ZNF593, ZNF648, ZNF689, ZNF691, ZNF74, ZNF784, ZNF787, ZNF827, ZNF839, ZNG1E, ZNHIT1, ZNHIT3, ZNRD2, ZPR1, ZSCAN29, ZSWIM1, ZWILCH, ZWINT, ZYX
